Paper: PMC5230776
Gene lists read by software from the paper's tables and supplementary files (Rummagene). Names were converted to human gene symbols, whatever the organism studied; row order is not kept.

Column: pone.0169862.s002.xlsx-Sheet_A-Unnamed_21
Caption: identified with at least two peptides in one of the samples are listed in **S1 Table**  Proteomics and bioinformatics analyses.Sheets A-F list the Protein Group output from MaxQuant software and the protein ratios between the different samples based on semi-quantitative analysis (see “Materials and Methods”). Sheet G lists nitrosylated proteins identified in this study that were previously identified in the dbSNO database. Sheet H reports the comparison between SNO sites identified in this study with SNO sites previously identified in the dbSNO database. Sheet I reports the KEGG enrichment analysis of proteins categorized as candidate nitrosylated targets in the CysNO or cytokine data sets.(XLSX)  Click here for additional data file
Genes (750): A2ML1 ABCE1 ACACA ACLY ACOT7 ACP1 ACTN4 ADAR ADD1 ADO ADSL AFTPH AGA AHR AHSA1 AIMP1 AKAP13 AKAP8L AKR1B10 AKR1C1 AKR1C2 AKR1C3 AKR1D1 ALDH1A1 ALDH3A1 ALDH7A1 ALDH9A1 ALDOA ALG13 ALOX12B ANKHD1 ANKRD54 ANKS3 ANLN ANXA1 AP2B1 APC APIP APOD ARFIP1 ARG1 ARHGAP21 ARHGAP29 ARHGAP32 ARHGEF1 ARHGEF28 ARK2N ARPC1B ASAH1 ATE1 ATG2B ATG7 ATP5F1A ATP5F1B ATXN2 ATXN2L AVEN AZGP1 AZI2 BACH1 BAG2 BAG3 BAIAP2L1 BCAR3 BCCIP BCL10 BCL3 BCL9L BIRC6 BLMH BLVRA BPIFA1 BRCA1 BUB1B BUB3 BZW1 C1orf116 C1orf198 CACYBP CAD CALCOCO2 CALD1 CALML5 CAMSAP1 CAND1 CAPN1 CAPN2 CAPRIN1 CAPZA1 CAPZA2 CAPZB CARS1 CASP14 CAST CAT CBR1 CBX3 CCAR2 CCDC186 CCDC6 CCT2 CCT3 CCT4 CCT5 CCT6A CCT7 CCT8 CDC123 CDC37L1 CELF1 CEP170 CFL1 CHMP1A CHORDC1 CHUK CIAPIN1 CLIC1 CLP1 CLTC CLUH CNBP CNN2 CNN3 CNOT12 CNP COPA COPB1 COPB2 COPG1 CORO1B CORO1C CPA4 CPSF7 CSTA CSTB CSTF2T CTNND1 CTPS1 CTSB CTSD CTSH CTSZ CTTN CUL5 DBN1 DCD DCPS DDX1 DDX17 DDX5 DDX59 DDX6 DENND4C DHX9 DICER1 DNAJA1 DNAJA2 DNAJC7 DNAJC9 DOCK7 DPP7 DPYSL2 DPYSL3 DSC1 DSC3 DSG1 DSP DSTN DUSP3 EDC4 EEF1B2 EEF1D EEF1G EEF2 EEF2K EFHD2 EFTUD2 EHBP1 EIF2S1 EIF3A EIF3B EIF3E EIF3F EIF3G EIF3I EIF3L EIF4A3 EIF4EBP1 EIF4G2 EIF4G3 EIF5B EIF6 ELAVL1 ELOB ELOC ELP4 EML4 ENO1 EPHX2 EPS15 ERCC6L ERF ERO1A ERRFI1 ETAA1 ETV6 EWSR1 EXOC4 FABP5 FAM222B FARSA FASN FBXO22 FBXO30 FDPS FEN1 FGD6 FKBP15 FKBP4 FLII FLNA FLNB FNBP4 FNTA FOSL2 FOXJ3 FOXK1 FSCN1 FTH1 FTO G6PD GAPDH GCLM GEMIN5 GEMIN6 GEN1 GFPT1 GFPT2 GGCT GGH GLI2 GLOD4 GMPPB GMPS GOPC GPHN GPI GPRIN1 GPRIN2 GSDMA GSK3B GSR GSTO1 GTSE1 GYG1 H1-4 H4C1 HCFC1 HDDC2 HDGF HECTD1 HEXB HEXIM1 HGD HNRNPA2B1 HNRNPC HNRNPD HNRNPF HNRNPH1 HNRNPH2 HNRNPK HNRNPM HPRT1 HPS5 HSD17B10 HSP90AA1 HSP90AB1 HSPA1A HSPA2 HSPA5 HSPA8 HSPA9 HSPD1 HSPH1 HUWE1 ID1 IDE IDI1 IFI35 IGF2BP1 IKBKG IL36G ILF2 ILKAP IMPA2 IMPDH2 INF2 INPPL1 IPO7 IQGAP1 IREB2 IRS1 ITPKC JUP KANK2 KCTD5 KDM3A KHDRBS1 KHSRP KIF5B KLF10 KPNA2 KPNB1 KRT18 KRT19 KYNU L3MBTL1 LAMP1 LARP4 LARP4B LCN1 LDHA LDHB LGALS1 LGALS7 LIMD1 LMNA LPIN2 LPIN3 LPP LRCH1 LRCH3 LRRC47 LRRFIP1 LSM14A LTF LUC7L2 LUZP1 LYZ MAP1B MAP2K1 MAP3K15 MAP3K21 MAP3K5 MAP3K6 MAP4 MAP7D2 MAPRE1 MARCKS MAST4 MASTL MAT2A MCCC2 MCM3 MCM5 MCM7 MCMBP MID1 MISP MKI67 MOB4 MOCS2 MPG MPRIP MSH2 MSL1 MSRA MTHFD1 MTMR14 MTUS1 MYH9 MYL6 MYO1B MYO1C NAB2 NACA NARS1 NCCRP1 NCK1 NCOA2 NCOA3 NCOA7 NCOR1 NCOR2 NDE1 NEDD4 NEK9 NFAT5 NFKB2 NHERF2 NHLRC2 NHSL1 NLRP2 NMI NNMT NPM1 NR3C1 NSRP1 NSUN2 NUCLEOLIN NUDC NUDCD1 NUMB NUP35 OBI1 OGFOD2 OLA1 OSBPL10 OSBPL9 OTUB1 OTULIN P4HB PA2G4 PAICS PAIP1 PALLD PALM2AKAP2 PARG PARK7 PARP4 PASK PAWR PBK PC PCBP1 PCCA PCCB PCLAF PCNA PCYT1A PDCD6IP PDE3A PDE4B PDE4D PDIA6 PDRG1 PELO PFAS PFDN1 PFDN2 PFDN5 PFKP PFN1 PGD PGK1 PHAX PHF3 PHGDH PIP PITHD1 PKM PKP1 PKP3 PLBD1 PLEC PLEKHA5 PLEKHA6 PLIN3 PLOD2 PLPBP PLS3 PNP POF1B POLK POLR2B POLR2I PPA1 PPFIA1 PPIA PPIB PPM1G PPP1CA PPP1CB PPP1R12A PPP2R1A PPP4R1 PRAG1 PRDX1 PRDX2 PRDX3 PRDX4 PRDX5 PRDX6 PRKDC PRMT1 PRPF40A PRRC2C PSMA1 PSMA2 PSMA3 PSMA4 PSMA5 PSMA6 PSMB2 PSMB4 PSMB5 PSMB6 PSMC1 PSMC2 PSMC6 PSMD2 PSMD3 PSME1 PSME2 PSME3IP1 PTBP1 PTGR1 PTMA PTPN12 PUM1 RACK1 RAI1 RAN RANBP3 RANGAP1 RAP1GAP RASSF7 RB1 RBBP8 RBM25 RCC1 RECQL RHPN2 RIN1 RIOK3 RNF113A RNF135 RNF213 RNH1 RPIA RPL11 RPL13 RPL13A RPL14 RPL15 RPL18 RPL19 RPL23 RPL23A RPL24 RPL28 RPL3 RPL34 RPL4 RPL6 RPL7 RPL7A RPL8 RPLP2 RPS11 RPS13 RPS14 RPS15A RPS18 RPS19 RPS2 RPS20 RPS24 RPS3 RPS3A RPS6 RPS8 RPS9 RRM1 RTRAF RUVBL1 RUVBL2 S100A11 S100A4 S100A6 S100A7 S100A8 S100A9 SACK1H SAE1 SBSN SDR9C7 SEC13 SEC16A SEC23A SEC23B SEC24A SEC24B SERBP1 SERPINA12 SERPINA3 SERPINB1 SERPINB12 SERPINB3 SERPINB6 SERPINB8 SERPINB9 SETX SF3A1 SF3A2 SF3A3 SF3B1 SF3B2 SF3B3 SFPQ SH3GL1 SH3PXD2A SH3PXD2B SIPA1L3 SKP1 SLC4A1AP SLK SMAD3 SMC4 SMNDC1 SNX11 SNX12 SNX2 SNX6 SOCS6 SOD1 SOX9 SP100 SPAG5 SPDL1 SPECC1 SPTAN1 SQSTM1 SRGAP2 SRI SRP19 SRP9 SRRM2 SRXN1 STAT3 STIP1 STRAP STRN STRN3 STRN4 STXBP4 SUFU SYAP1 SYNJ1 SYNPO SYNRG TACC1 TACC2 TAGLN2 TALDO1 TARS1 TBC1D12 TBC1D15 TBC1D2 TBK1 TBL1XR1 TCEAL4 TCF12 TCOF1 TCP1 TECPR2 TGM1 TGM2 TGM3 THBS1 THBS4 THOC3 THTPA TK1 TKT TLN1 TMOD3 TMPO TNFAIP2 TNPO1 TNS3 TNS4 TP53BP1 TPI1 TPM1 TPM3 TPP1 TRIM16 TRIM25 TRIM28 TRIM47 TRIM65 TRIOBP TRUB1 TSG101 TTC9 TTK TUBA1C TUBA4A TUBB TUBB3 TUBB4B TUBB6 TUBB8 TUFM TUFT1 TWF1 TWF2 TXLNA TXLNG TXN TXNDC5 TXNRD1 TXNRD2 TXNRD3 TYMP UBA1 UBAP1 UBAP2 UBE2L3 UBE2R2 UBE2Z UBXN1 UBXN2B UCHL1 UGDH UIMC1 UPF3B USP15 USP32 USP53 VARS1 VBP1 VCL VCP VDAC2 VIM WAPL WDCP WDR1 WDR26 WDR45 WDR5 WDR62 WDR73 XIAP XPOT YBX1 YLPM1 YWHAB YWHAE YWHAG YWHAQ YWHAZ ZC3HAV1 ZFYVE16 ZG16B ZNF24 ZNF507 ZNF609

Column: pone.0169862.s002.xlsx-Sheet_B-Unnamed_9
Genes (281): ACACA ACLY ACTB ACTG1 ADAR ADO AHSG AKAP13 AKR1B10 ALDH1A1 ALDH3A1 ALDOA ANKS3 ANLN ARHGAP21 ARHGAP29 ATG2B ATM ATR AVEN AZI2 BACH1 BCL9L BRCA1 BRF2 CAD CALCOCO2 CAMSAP1 CAND1 CAPN2 CAPZA2 CAPZB CAST CBX3 CCAR2 CCT3 CCT4 CCT5 CCT7 CCT8 CDC123 CDC37L1 CDR2 CELF1 CFL1 CHMP1A CHORDC1 CLTC CNBP CNN2 CNN3 CNOT12 COG2 COMP COPB2 CORO1C CPLX2 CSTB CTSB CTSD CTTN DDX5 DDX59 DNAJA1 DNAJA2 DOCK7 DPYSL2 DPYSL3 DSTN EEF2 EFHD2 EIF2S3 EIF4EBP1 EML4 ENOX2 EPHX2 ERCC6L ERO1A ERRFI1 ETAA1 F2 FAM222B FASN FBXO30 FLII FLNA FLNB FNIP1 FTO G6PD GAPDH GCLM GEMIN5 GEN1 GFPT1 GLI1 GLOD4 GMPS GSPT1 GSTO1 GTSE1 HEATR5A HGD HMGCS1 HNRNPF HNRNPH1 HNRNPH2 HNRNPK HSPA1A HSPA8 HSPH1 ID1 IFI35 INF2 IRS1 KCTD5 KHSRP KNL1 KRT1 LGALS1 LIMD1 LIPG LPP LRCH1 LRCH3 LRRFIP1 LUC7L2 LUZP1 MAP1B MAP3K21 MAP3K5 MAP3K6 MAP4 MASTL MAT2A MKI67 MOB4 MPG MSL1 MTMR14 MTUS1 MYO1B MYO1C NARS1 NCOA7 NEK9 NFKB2 NHLRC2 NLRP2 NUDCD1 OBI1 ODC1 OLA1 OSBPL10 PA2G4 PAIP1 PARG PARK7 PARP4 PBK PC PCBP1 PCCA PCCB PCLAF PCNA PDCD6IP PDE4D PFAS PFKP PFN1 PGK1 PHAX PIKFYVE PKM PKP3 PLEKHA5 PLS3 POF1B POLR2I PPFIA1 PPM1G PPP1CB PRAG1 PRDX1 PRDX3 PRDX4 PRDX5 PRDX6 PRKDC PRMT1 PROSER2 PSME1 PSMF1 PTGR1 RAI1 RANBP3 RNF113A RNF135 RNF213 RNH1 RPIA RPL23 RPL4 RPS11 RPS3 RRM1 SEC13 SEC16A SEC23A SERPINB1 SERPINB6 SERPINB8 SERPINB9 SF1 SF3A1 SH3PXD2A SH3PXD2B SKA3 SKP1 SLC4A1AP SLCO4C1 SMNDC1 SOX9 SP100 SPAG5 SQSTM1 SRGAP2 SRP9 STRAP STRN STXBP4 TACC1 TBC1D15 TCP1 TGM2 THBS1 THBS4 THTPA TK1 TMOD3 TNFAIP2 TNPO1 TNS3 TOP2A TPM3 TRIM47 TRIOBP TTF1 TTK TUBA1C TUBA4A TUBB8 TUFT1 TWF2 TXN TXNDC5 TXNRD1 TXNRD2 TXNRD3 UBAP1 UBE2Z UCHL1 UGDH UPF3B USP15 USP32 VIM WAPL WDCP WDR45 WDR62 YWHAG YWHAQ ZC3HAV1 ZFHX4 ZFP57 ZFYVE16 ZNF24 ZNF385A ZNF740

Column: pone.0169862.s002.xlsx-Sheet_C-Unnamed_24
Genes (810): A2ML1 ACACA ACACB ACAT2 ACIN1 ACLY ACOT7 ACOT9 ACOX3 ACSL4 ACTG1 ACTN1 ACTN4 ADAR ADD1 ADD3 ADO AFTPH AIFM1 AKAP12 AKAP13 AKR1B1 AKR1B10 AKR1C1 AKR1C2 AKR1C3 AKR1D1 ALDH1A1 ALDH2 ALDH3A1 ALDH7A1 ALDH9A1 ALDOA ANKHD1 ANKRD54 ANXA1 ANXA4 APC APIP APOD ARFGAP3 ARFIP1 ARG1 ARHGAP21 ARHGAP29 ARHGAP32 ARHGEF7 ARK2N ARPC1B ATE1 ATG7 ATP6V1B2 ATP6V1G1 ATRX ATXN2 ATXN2L AVEN AZGP1 AZI2 BACH1 BAG2 BAHCC1 BASP1 BCAR3 BCCIP BCL10 BCL3 BCL9L BCORL1 BLMH BLOC1S3 BLOC1S5 BOD1L1 BTBD8 BUB3 BZW1 C15orf40 C1orf116 C1orf174 C1orf198 CA5B CACNA1G CACYBP CALCOCO2 CALD1 CALML5 CAMSAP1 CAPG CAPN1 CAPZA1 CAPZA2 CAPZB CARS1 CASP14 CAST CAT CBL CBLB CBR1 CBR3 CCAR2 CCDC6 CCDC85C CCNB3 CCNE1 CCT2 CCT3 CCT4 CCT5 CCT6A CCT7 CCT8 CD2AP CDC37L1 CDC73 CDK2 CDKN1B CEBPB CEP170 CEP170B CES1 CFB CFL1 CHMP1A CHORDC1 CIAPIN1 CLIC1 CLIP2 CLTA CLTB CLTC CLU CMAS CNN2 CNN3 CNOT12 CNOT3 CNP COL1A1 COL22A1 COPB2 COPS4 CORO1B CORO1C CPNE3 CPOX CPS1 CPSF7 CRTC1 CRTC2 CSTA CSTB CSTF2T CTSB CTSD CTSZ CTTN CXCL10 CXCL5 DBN1 DBT DCAF7 DCD DCPS DDB1 DDX1 DDX17 DDX59 DECR1 DENND2B DENR DEPTOR DLD DLST DNAJA1 DNAJC9 DPYSL2 DPYSL3 DSC1 DSG1 DSP DUS2 DYNC1LI1 ECH1 EDEM3 EEF1A2 EEF1D EEF1G EEF2 EEF2K EFHD1 EFHD2 EHBP1 EIF2S2 EIF3B EIF3G EIF3I EIF4EBP1 EIF4G3 EIF5B ELF2 ELP4 EML4 ENO1 ENTPD5 EPHX2 EPS15 ERAP1 ERC1 ERF ERO1A ERO1B ERP44 ERRFI1 ETAA1 ETV4 ETV6 EWSR1 FABP5 FAM117B FAM222B FARSA FASN FBXO22 FCGBP FDPS FGD6 FGG FHL1 FILIP1 FKBP10 FKBP4 FLII FLNA FLNB FN1 FN3KRP FNBP4 FNTA FOSL2 FOXJ2 FOXJ3 FOXK1 FRMD8 FSCN1 FSTL1 FSTL3 FTO FUBP1 FUS FXR2 G6PD GAPDH GART GATM GBA1 GBP1 GCH1 GFPT1 GFPT2 GGCT GLDC GLI2 GLOD4 GMPS GNS GOPC GPRIN1 GPRIN2 GPRIN3 GRHPR GRN GRPEL1 GSDMA GSPT1 GSR GSTO1 GSTP1 H4C1 HADHA HBP1 HCFC1 HDAC2 HDDC2 HDGF HEXIM1 HGD HINT1 HIVEP2 HMGCL HNRNPF HNRNPH1 HNRNPH2 HNRNPK HNRNPM HNRNPU HPF1 HSD17B10 HSD17B8 HSP90AA1 HSP90AB1 HSP90B1 HSPA14 HSPA1A HSPA2 HSPA5 HSPA8 HSPA9 HSPB1 HSPD1 HSPH1 IBA57 ICAM1 IDE IDH1 IDI1 IFI35 IFIT3 IGFBP1 IGFBP3 ILF2 ILKAP IQGAP1 IREB2 IRF2BP2 IRF2BPL IRS1 IRS2 ISCU ISG15 ISG20 ITGB4 ITPKC ITPRID2 JCAD JMJD1C JUP KCTD17 KDM1A KDM3A KDM3B KHDRBS1 KHSRP KIAA1217 KIAA1671 KIF5B KLF10 KMT2E KPLCE KPNB1 KPRP KRT18 KRT2 KRT76 KYNU LACTB LACTB2 LAMB3 LAMC2 LAMP1 LANCL2 LARP4B LASP1 LDHA LGALS1 LGALS3BP LGALS7 LIMCH1 LIMD1 LMNA LPIN2 LPP LRRC47 LRRFIP1 LSM12 LSM14A LTF LUC7L2 LURAP1L LUZP1 LYZ MAFF MAFK MAGI3 MAML1 MAP1B MAP1S MAP3K5 MAP4 MAP4K4 MAP7 MAP7D2 MAPRE1 MARCKS MAST4 MAVS MCCC1 MCCC2 MDH1 MDH2 MED26 MEGF8 MINPP1 MISP MLKL MLYCD MOB4 MPG MPHOSPH9 MPRIP MPST MRE11 MRPS12 MSL1 MSRA MSRB2 MTFR1 MTHFD1 MTUS1 MUC5AC MYH9 MYO1C N4BP1 NAA10 NAA30 NAB2 NAGK NARS1 NAV3 NBN NCCRP1 NCK1 NCOA2 NCOA3 NCOA7 NCOR1 NCOR2 NDE1 NDRG2 NEDD4 NEK9 NFAT5 NFATC3 NFKB2 NFS1 NHERF2 NHLRC2 NHSL1 NIF3L1 NMI NMT2 NQO1 NRDC NSRP1 NUCLEOLIN NUDC NUDCD1 NUDT9 NUMB NUP153 NUP214 NUP35 NUP98 OGFOD2 OGFR OLA1 OPTN OSBPL10 OSBPL9 OTUB1 OTUD4 P4HB PA2G4 PABIR1 PABPC1 PAICS PAIP1 PALLD PALM2AKAP2 PANK1 PAPPA PAPSS2 PARG PARK7 PARN PARP4 PAWR PC PCBP1 PCCA PCCB PCK2 PCMT1 PCNA PCYT1A PDCD6IP PDE4B PDE4D PDHA1 PDHB PDIA3 PDIA4 PDIA6 PDLIM5 PDRG1 PFAS PFDN2 PFKP PFN1 PGD PGK1 PHAX PHC3 PHF23 PHF3 PIP PIP4K2B PITHD1 PKM PKP1 PKP3 PLCB3 PLD3 PLEC PLEKHA5 PLEKHA6 PLIN3 PLOD2 PLPBP PLS3 PM20D2 PML POF1B PON2 PPA1 PPAT PPCDC PPFIA1 PPIA PPIL4 PPIP5K1 PPM1G PPP1R12A PPP1R12C PPP1R18 PPP5C PRAG1 PRDX1 PRDX2 PRDX3 PRDX4 PRDX5 PRDX6 PRH1 PRKAR2A PRKDC PRMT1 PRMT2IP PROS1 PRPF18 PRPF40A PRPSAP2 PRRC2C PSMD2 PSMD3 PSMD4 PSMD9 PSME1 PSME2 PTBP1 PTGR1 PTPN11 PTPN12 PUM1 PUS1 PUS7 QRICH1 R3HCC1L R3HDM1 R3HDM2 RAB11FIP1 RAD50 RAI1 RANBP3 RARS1 RASSF7 RBCK1 RBM33 RECQL RELA RELB RERE RESF1 RIGI RIOX1 RIPK2 RNF113A RNF135 RNF169 RNF213 RNH1 RNMT ROBO1 RPGR RPIA RPL11 RPL13 RPL18 RPL19 RPL23 RPL38 RPS12 RPS20 RPS28 RPS3 RPS3A RPS8 RTCB RTRAF RUVBL1 S100A11 S100A4 S100A6 S100A7 S100A8 S100A9 S100PBP SACK1H SAE1 SAMHD1 SASH1 SBDS SBSN SCAF11 SCLY SDE2 SDHA SEC13 SEC16A SEC24A SECISBP2 SEPTIN9 SERBP1 SERPINB1 SERPINB12 SERPINB3 SERPINB4 SERPINB6 SERPINB8 SERPINB9 SERPINE1 SETD2 SF3A1 SF3A2 SF3A3 SFN SFPQ SH3BP2 SH3D19 SH3GL1 SH3KBP1 SH3PXD2A SH3PXD2B SH3RF1 SHB SHKBP1 SHROOM2 SHROOM3 SHTN1 SIPA1L3 SKP1 SLC4A1AP SLK SMNDC1 SMOC1 SND1 SNX11 SOD2 SOX13 SP100 SPAG1 SPTAN1 SRGAP2 SRI SRP14 SRP9 SRRT SRXN1 STAMBPL1 STARD7 STAT1 STC1 STIM2 STIP1 STRAP STRN STRN4 SUCLG1 SUFU SUGP1 SUMO2 SVIL SYNJ1 SYNPO TACC1 TACC2 TAF7 TANC1 TANC2 TANK TARDBP TBC1D12 TCEAL4 TCOF1 TCP1 TDP1 TECPR2 TGFB1 TGFBI TGM1 TGM2 TGM3 THTPA TKT TLN1 TMOD1 TMOD3 TMPO TNFAIP2 TNFAIP3 TNFAIP6 TNRC6B TNS3 TNS4 TOLLIP TOM1 TP53BP1 TPI1 TPM1 TPM3 TPM4 TPP1 TRAF3IP2 TRIM21 TRIM25 TRIM38 TRIM47 TRIM65 TRIP6 TRMT61B TSC22D2 TST TTC9 TTN TUBB TUBB3 TUFM TUFT1 TWF1 TWF2 TXLNA TXLNG TXN TXNDC5 TXNRD1 TXNRD2 TXNRD3 UBA1 UBA2 UBAP2 UBXN1 UCHL1 UGDH UIMC1 UPF3B USP14 USP15 USP53 UTP25 VAPB VASP VBP1 VGLL4 VIM VPS26A WARS1 WDCP WDR1 WDR26 WDR5 WWC1 XIAP XRN1 YLPM1 YWHAB YWHAE YWHAG YWHAQ YWHAZ ZC3HAV1 ZFP91 ZFYVE16 ZG16B ZNF207 ZNF217 ZNF318 ZNF503 ZNF511 ZNF609 ZNF703

Column: pone.0169862.s002.xlsx-Sheet_E-Unnamed_32
Genes (472): A2ML1 ACACA ACLY ACOT7 ACTN4 ADAR ADD1 ADO AFTPH AKAP13 AKR1B10 AKR1C1 AKR1C2 AKR1C3 AKR1D1 ALDH1A1 ALDH3A1 ALDH7A1 ALDH9A1 ALDOA ANKHD1 ANKRD54 ANXA1 APC APIP APOD ARFIP1 ARG1 ARHGAP21 ARHGAP29 ARHGAP32 ARK2N ARPC1B ATE1 ATG7 ATXN2 ATXN2L AVEN AZGP1 AZI2 BACH1 BAG2 BCAR3 BCCIP BCL10 BCL3 BCL9L BLMH BUB3 BZW1 C1orf116 C1orf198 CACYBP CALCOCO2 CALD1 CALML5 CAMSAP1 CAPN1 CAPZA1 CAPZA2 CAPZB CARS1 CASP14 CAST CAT CBR1 CCAR2 CCDC6 CCT2 CCT3 CCT4 CCT5 CCT6A CCT7 CCT8 CDC37L1 CEP170 CFL1 CHMP1A CHORDC1 CIAPIN1 CLIC1 CLTC CNN2 CNN3 CNOT12 CNP COPB2 CORO1B CORO1C CPSF7 CSTA CSTB CSTF2T CTSB CTSD CTSZ CTTN DBN1 DCD DCPS DDX1 DDX17 DDX59 DNAJA1 DNAJC9 DPYSL2 DPYSL3 DSC1 DSG1 DSP EEF1D EEF1G EEF2 EEF2K EFHD2 EHBP1 EIF3B EIF3G EIF3I EIF4EBP1 EIF4G3 EIF5B ELP4 EML4 ENO1 EPHX2 EPS15 ERF ERO1A ERRFI1 ETAA1 ETV6 EWSR1 FABP5 FAM222B FARSA FASN FBXO22 FDPS FGD6 FKBP4 FLII FLNA FLNB FNBP4 FNTA FOSL2 FOXJ3 FOXK1 FSCN1 FTO G6PD GAPDH GFPT1 GFPT2 GGCT GLI2 GLOD4 GMPS GOPC GPRIN1 GPRIN2 GSDMA GSR GSTO1 H4C1 HCFC1 HDDC2 HDGF HEXIM1 HGD HNRNPF HNRNPH1 HNRNPH2 HNRNPK HNRNPM HSD17B10 HSP90AA1 HSP90AB1 HSPA1A HSPA2 HSPA5 HSPA8 HSPA9 HSPD1 HSPH1 IDE IDI1 IFI35 ILF2 ILKAP IMPDH2 IQGAP1 IREB2 IRS1 ITPKC JUP KDM3A KHDRBS1 KHSRP KIF5B KLF10 KPNB1 KRT18 KYNU LAMP1 LARP4B LCN1 LDHA LGALS1 LGALS7 LIMD1 LMNA LPIN2 LPP LRRC47 LRRFIP1 LSM14A LTF LUC7L2 LUZP1 LYZ MAP1B MAP3K5 MAP4 MAP7D2 MAPRE1 MARCKS MAST4 MCCC2 MOB4 MPG MPRIP MSL1 MSRA MTHFD1 MTUS1 MYH9 MYO1C NAB2 NARS1 NCCRP1 NCK1 NCOA2 NCOA3 NCOA7 NCOR1 NCOR2 NDE1 NEDD4 NEK9 NFAT5 NFKB2 NHERF2 NHLRC2 NHSL1 NMI NSRP1 NUCLEOLIN NUDC NUDCD1 NUMB NUP35 OGFOD2 OLA1 OSBPL10 OSBPL9 OTUB1 P4HB PA2G4 PAICS PAIP1 PALLD PALM2AKAP2 PARG PARK7 PARP4 PAWR PC PCBP1 PCCA PCCB PCNA PCYT1A PDCD6IP PDE4B PDE4D PDIA6 PDRG1 PFAS PFDN2 PFKP PFN1 PGD PGK1 PHAX PHF3 PIP PITHD1 PKM PKP1 PKP3 PLEC PLEKHA5 PLEKHA6 PLIN3 PLOD2 PLPBP PLS3 POF1B PPA1 PPFIA1 PPIA PPM1G PPP1CA PPP1CB PPP1R12A PRAG1 PRDX1 PRDX2 PRDX3 PRDX4 PRDX5 PRDX6 PRKDC PRMT1 PRPF40A PRRC2C PSMD2 PSMD3 PSME1 PSME2 PSME3IP1 PTBP1 PTGR1 PTPN12 PUM1 RAI1 RANBP3 RASSF7 RECQL RNF113A RNF135 RNF213 RNH1 RPIA RPL11 RPL13 RPL18 RPL19 RPL23 RPS20 RPS3 RPS3A RPS8 RTRAF RUVBL1 S100A11 S100A4 S100A6 S100A7 S100A8 S100A9 SACK1H SAE1 SBSN SEC13 SEC16A SEC24A SERBP1 SERPINB1 SERPINB12 SERPINB3 SERPINB6 SERPINB8 SERPINB9 SF3A1 SF3A2 SF3A3 SFPQ SH3GL1 SH3PXD2A SH3PXD2B SIPA1L3 SKP1 SLC4A1AP SLK SMAD3 SMNDC1 SNX11 SOX9 SP100 SPTAN1 SRGAP2 SRI SRP9 SRXN1 STIP1 STRAP STRN STRN4 SUFU SYNJ1 SYNPO TACC1 TACC2 TBC1D12 TCEAL4 TCOF1 TCP1 TECPR2 TGM1 TGM2 TGM3 THTPA TKT TLN1 TMOD3 TMPO TNFAIP2 TNS3 TNS4 TP53BP1 TPI1 TPM1 TPM3 TPP1 TRIM25 TRIM47 TRIM65 TTC9 TUBB TUBB3 TUBB4B TUFM TUFT1 TWF1 TWF2 TXLNA TXLNG TXN TXNDC5 TXNRD1 TXNRD2 TXNRD3 UBA1 UBAP2 UBXN1 UCHL1 UGDH UIMC1 UPF3B USP15 USP53 VBP1 VIM WDCP WDR1 WDR26 WDR5 XIAP YLPM1 YWHAB YWHAE YWHAG YWHAQ YWHAZ ZC3HAV1 ZFYVE16 ZG16B ZNF609
